Paper: PMC11411316
Source: Rummagene, which extracts columns of genes from supplementary tables. Genes are given as human symbols even where the study used another organism, and not in the table's order.

Column: mmc1.pdf-9-Unnamed_0; mmc2.pdf-18-Unnamed_0
Genes (8): BMP4, FGF4, FGF8, FZD5, GDF3, LEFTY1, LEFTY2, WNT3
